Gene lists read by software from the paper's tables and supplementary files (Rummagene). Names were converted to human gene symbols, whatever the organism studied; row order is not kept.

Genes (1461): ZNF217, PI16, PPARA, TAF10, ALOX5, ROCK2, CDKN1B, CCR2, NFE2L1, TSC1, PGR, NCOA1, CSRP3, GK, TRPM8, PKD1, MYB, RYR2, BCL2L11, TUBB3, PDE4A, PPP3R1, LMNA, RGS19, UXT, IFRD1, BCL2L1, RUVBL2, NKX3-2, ADAM10, CHMP6, FGF10, MBOAT7, CNR1, ELOVL5, PRKN, PNPLA1, MTSS1, ZFP42, MAP3K1, RLIM, GDNF, HNRNPL, DOCK10, PRDM14, FUS, H2AZ1, MAPT, INSR, GPI, PPARD, PHLPP1, CKS2, HACE1, EFNA1, E2F8, CTDSPL, ST6GAL1, LEF1, OSCAR, TSHR, AKR1B1, UCHL3, GDF2, MLXIPL, ID2, STAT3, INS, CHADL, ADRA1A, POU2F2, RAD51C, EIF2AK3, RRAD, IL4, TNFSF15, PSMD4, GPD1, CTNNBIP1, IRF2, ITGA11, HSPA9, CITED2, LRP6, STMN1, SLC22A2, TGFB2, ABCC8, SIRT6, CEL, SLC29A1, PAK1, DDIT3, FAF1, SLCO1C1, GNL3L, ERCC1, GFI1, LYPD6, GHRL, PDLIM2, BMAL1, LIN28B, SMAD9, BMP7, ITGB1, HRH3, HDAC5, GJB6, AQP1, GSR, PIN1, CYP1A2, TRNAU1AP, SLC39A9, JAM2, CD38, APOD, HDAC4, LRP1B, TEAD3, FERMT2, ARNT2, CALCA, TBC1D1, RBCK1, SH3TC2, MTDH, PROC, LTB, RSPO1, GAS2L3, SP1, SREBF1, NAA10, TF, ANGPTL8, ANGPTL4, H1-2, HPGD, CASP3, CHUK, DIRAS3, ZBTB7A, WNT3A, FZD8, MAP3K8, IRF7, PSEN2, HFE, ZC3H12C, SLC12A5, RPS11, PTGS2, H1-5, LIPE, THRAP3, NFAT5, HIPK2, CRTC2, TOMM22, IKBKG, LGR6, WNT7B, PLA2G4A, DEGS1, LILRB2, MFAP5, SRGAP1, LRPAP1, SCIN, MTOR, GYS2, METTL1, GPX1, HSD11B1, LPAR2, BHMT, HINT1, ADIPOR1, PARP2, PPARGC1A, CYP2E1, SP3, IL1B, VHL, PIAS3, RNF40, ABCB6, LATS1, ADIPOQ, RPA1, FGFR4, SERPINA1, LPL, TICAM1, MAFK, RGS2, CREBBP, KAT5, GALNT3, FHIT, RGS5, KLF17, MMP12, LTA, NNMT, LGALS3, SOCS2, GSK3B, SASH1, AKT3, LIF, ZBTB7B, IFT88, LATS2, OMA1, CDR2, TSPO, HNF4A, CXCL16, ITGAV, IKBKE, ZNF202, PTK6, NCK1, BMP2, BCL2L12, NRG4, IL1A, BICC1, ST13, PLAU, CTNNB1, OBP2B, PPP5C, MTTP, PDCD10, CTSG, SRSF1, MEX3A, GNAI2, SLC25A13, GPX8, NOSTRIN, NR1D1, OGT, IKBKB, MYBPC3, NKX2-5, EIF2B5, METRNL, ANTXR2, MED1, TREM1, RCE1, HRAS, ITGB2, WNT5A, THRB, NFU1, PTGER1, MFSD2A, TERT, BICD2, ASXL2, RPN2, HESX1, CLEC10A, TCF7L2, MUC1, GPS1, LIPG, HOXA10, THRSP, DDX25, APOB, CRYAB, IGFBP2, PARK7, CLUH, MDM2, ZBTB10, MACROH2A1, FNDC5, CLCA2, SUB1, INSIG1, TNFRSF1A, APOC3, SRF, OXT, PTBP3, GPX5, NAB2, RBPJL, NHERF2, SIM1, MAPK7, NR1H2, CCR9, ACSL3, MGAT4A, SMC1A, FGF1, TREM2, ITGA3, TNK1, IPMK, COL18A1, SLC22A5, STAT5A, RORA, UBA1, DACT3, SEL1L, PDE4D, FGF4, IFNAR1, CYP19A1, SYVN1, RRP1B, CYP1B1, APOE, FBXW7, USP2, MLYCD, NDUFA11, TXN2, ABCB7, DYSF, REEP5, SIAH1, STOX1, ANXA7, EXT1, SUMO2, VSIR, KLF3, FGF8, ZC3H12A, TARDBP, CSHL1, PRKCA, SLCO1B3, GPRC5A, DDX5, U2AF2, CX3CR1, ADAM17, NSUN6, NOP2, USP7, SFN, NEDD4, STAT1, AGT, ATP5IF1, STAT6, CACNA2D1, CXCR3, TRIB3, SCO2, DGKD, NDUFA13, CES1, ATG16L1, EIF2A, EGFR, NR1I3, ESRRG, PLIN1, GCK, NR2F1, WNT16, CDKN1C, MKNK1, RXRB, ZNF667, DIO1, GBX2, KLF4, SAT1, F2RL1, SIRT1, AKT2, ABCG2, WNT5B, CCND1, GABPA, EPRS1, EHMT1, ETS2, AGER, LDHB, BCAP31, PPP2R5E, SOX17, CAB39L, SMARCA2, NET1, KLF5, CCDC62, TBC1D16, SLC27A2, CCN5, ARSA, C1QTNF2, PKNOX2, HSPB1, RUNX2, CLPP, NCOA3, CEBPB, RASSF3, NFIA, HDAC3, C1QL3, CD53, ERCC3, CHEK2, LRIG1, YBX3, AK1, ANXA1, HMOX1, ALDH1A1, TXNIP, MSI2, ITGB4, LDLR, USP19, PMS2, EPSTI1, KNG1, SMARCA4, IL19, FSHR, STK4, ADRA1B, FABP2, DKK4, TNIK, NOS1AP, PIKFYVE, FOXA3, APOA4, HPN, KDM6A, FBXL20, GAK, ATF6, MARCHF3, PARPBP, SIAH2, SNX17, CDC20, SCTR, FXN, SOCS3, HNRNPA2B1, NR3C1, JUN, IREB2, FFAR3, RARB, MECP2, UBE2I, GAP43, MAP3K12, RAF1, SMARCA5, PPP2CA, GTF2B, FBXO31, TOB2, FOSL1, DYRK1A, GAST, TENM1, C1QTNF12, RBPJ, ADAM21, PTGR2, SLC5A5, ZBTB49, C1QA, NR1I2, ACLY, SNCA, DIO3, ANXA2, AR, SPI1, TGIF2, CASR, SURF4, FZR1, PLN, TCF12, SOX4, STAT5B, SLC12A3, CEBPA, NFE2L2, NEDD9, AGPAT2, DNAJB4, EIF4EBP2, PDK1, TFCP2, THRA, WAC, IRF4, CEACAM1, SLC30A7, JUP, RBM5, SRSF2, UBD, DDOST, S100P, HNF1A, SLC22A1, RAP1GDS1, DDB2, EIF2S1, HDAC8, FLI1, CARM1, MAX, CCNC, DIDO1, TGFBR2, RETN, FABP1, SERPINF1, C3, HNRNPDL, PLCG2, ACE, PRKCE, VKORC1, ALDH2, EPO, FECH, KLF2, AHCY, STK25, PCSK9, IFI16, VEGFB, PTGFR, PLA2G2A, HMGN1, F3, STS, RETNLB, ALOX15, H2BC21, MUC4, EPAS1, FAP, LMX1B, IL13, MYRF, MEF2A, AIRE, STK11, NFKBIA, CD163, SPARC, MAGEA11, CEBPD, MCRS1, SULT1E1, BLACAT1, LPIN1, PLAC1, EGR3, MRTFA, SCD, RGS16, DVL2, TEAD1, IRS1, CAT, E2F3, COL3A1, TRAF2, BCO1, PRKAA2, GHR, NPC1L1, HSF2, CSNK1A1, ARHGEF25, IKZF1, P2RY2, GREM1, IRS2, FTH1, LONP1, MYOD1, COL4A2, SATB1, WAPL, PTPRU, GNPAT, ERBB2, PEBP1, RORC, CDK20, TCF20, INHA, DNASE2, NRG2, NCF1, EIF3M, SETD7, GTPBP4, CAV1, FOXO3, MAP2K1, CSNK2B, URGCP, PTP4A1, FOXA1, NUDT21, IL3, ANG, NKX2-3, ERCC2, COLQ, IL21, SOD1, NDST2, ZNRF3, MLX, NPPB, TGFA, ZBTB20, CUEDC2, POR, PREX1, LAMTOR1, LARP1, ZNF148, ARHGAP5, A2M, CD40LG, P2RY6, STAP2, MMP2, FABP4, NOTCH3, PML, FASN, MAT1A, CD24, GPAM, MMP3, ATR, POLR2M, TFRC, UGCG, IDH1, PTH, NOS2, JUNB, SFRP1, SERPINE1, BAK1, STK24, PPP3CA, MXD1, TNFSF11, TRIB1, FGF21, HTT, MST1R, USP24, MEIS1, ANGPTL3, IL10RA, GGCX, LTBR, MAP2K4, PRKAR1A, SHBG, GFER, ALS2, CLCN7, KPNA1, GPAT3, F2, CPT2, SCARB2, CTF1, MRTFB, RXFP2, BCL6, SLC17A7, ITGA1, VDR, SEMA5A, COL9A1, SIRT3, FKBP4, SCT, YTHDF1, LHX1, CKAP2L, TNIP1, NFIL3, BAX, PTGER4, PTPA, ATP6AP2, TBL1XR1, RLN2, DOCK1, GABPB1, NR1D2, PSMA1, BCO2, PSMB1, NAMPT, ACACB, PRKCG, IFIT1, WBP2, MMP11, HSPA4, HMMR, MALT1, BUB1B, SHC1, ZFHX3, IGF2, TFAP2C, UHRF2, JAK2, CGA, LEPR, TEAD4, ELSPBP1, LGR5, VEGFA, PSMC3IP, SMARCB1, MAFA, KLF15, BACH1, GLI1, DIS3L2, NCOA4, SPP1, POU5F1, TGFBR3, MED30, AMBRA1, CALCOCO1, MYOC, HADHA, BNIP3L, AMER1, POMGNT1, TGFB1I1, TNKS2, TP53, CSNK1E, PTTG1, LRP1, TNFRSF13B, NOX4, RSPO3, ID4, HIC1, MCAM, ATP7B, BRD2, H1-3, RNMT, PRKCB, ITGB3, DUSP6, COMMD1, NRAS, PELP1, MAP2K5, DMD, MAP4K4, RTN4, ESR1, SLC39A14, HCFC1, HOXC8, RPLP0, TP63, FCGR2A, GABARAPL2, PDGFC, CYP27A1, PTEN, CXCR4, MGLL, TBX5, PRLR, RDX, NR1H4, FYN, CLOCK, THOC5, H3C6, POU2F1, RELA, GJC2, SRSF3, STK40, SETD2, BTG2, TOR2A, GCG, MAP2K3, USP1, BTRC, KREMEN2, FUT4, SAMSN1, KIF3A, ACOX1, GSN, LGMN, PSME3, CRABP2, EIF3F, NQO2, RDH16, NR1H3, MAP2K6, FTMT, HIF1A, SIX5, CIP2A, NRIP1, SOST, CYP7A1, FOXC2, ZFP91, FICD, MDM4, FOXO4, CDKN1A, MAP2K7, LMNB1, IFNGR1, CFH, ERFE, NFKB1, LAMP2, KRT5, DBI, NCOR1, BCL3, PSMB9, PC, TRPM2, IL1R1, CRK, IRF1, BRCA1, KCTD10, GALNT6, STUB1, HSP90AA1, OXTR, RAD54L2, APC, SLC10A1, FOXO1, ATG5, UCP1, HOXA13, YBX1, SOX5, IGF2BP3, RIPK2, PRKDC, IDH2, PARP1, GLS, LRP8, CCDC80, TACR1, RYK, FN1, SUPT16H, ADRA1D, CD36, COP1, ORAI3, CLCN5, ACSS2, HOXA9, REST, TEX11, CYP24A1, PLAGL1, LAPTM4B, PLG, GJB2, PAFAH2, ZIC2, STING1, ASAH1, EIF4EBP1, ARAP1, VANGL2, WDFY2, ABHD5, F5, KDM1A, CXXC5, TFDP2, ZMIZ2, TET2, POLG, MPG, CD300LD, CFB, IL33, PRDX2, ATIC, FGF19, ERBB4, SLC13A1, CYP51A1, KDM5B, OGA, DAB2, CA9, PKNOX1, LIN28A, TNS4, SIGLEC8, FABP5, CD44, CHRNB2, KCNJ11, CNBP, ACACA, NPC1, IL15, GABARAPL1, SRD5A1, TFE3, C9, HMGA1, RECQL4, ANGPT2, SBDS, RBP1, NFATC2, MAFB, FZD7, SREBF2, HSD17B4, MAD1L1, SDHB, PKP2, TNF, FAS, PRDM1, PEX5L, SELENOS, SLC26A1, APP, CNOT3, AQP7, HOXB13, PINK1, SF1, BMP10, PDX1, MOGAT1, RB1, HELLS, ERBB3, TXN, BDNF, GRM5, TFAM, LCOR, ADAM19, RND3, NODAL, SNAI1, ITIH2, PIAS4, FMO3, SP110, ADCY2, H1-6, LPCAT3, AGO2, KRAS, AHR, CYP4A11, PCK1, ARID1A, SLC51A, SOAT1, CYP2C8, IL17A, USF2, SRD5A2, LRAT, SMURF2, SPRY2, SDC3, PLAC8, RASSF1, NR4A3, FOXA2, CNR2, TCF4, SCP2, CXCL8, PRMT5, TUBG1, ACSL4, TCF3, UPP1, HSF1, CEMIP, ACKR3, NRF1, BRD7, TRPS1, UIMC1, TNFSF10, TRPC4AP, CCN1, SUMO3, ATM, ATF4, PLIN2, EPHB4, TRIM2, CBX5, NGF, ZAP70, NDUFAF3, CST5, CCDC3, KDM5A, AGTR1, USP29, FGF7, UHRF1, NLN, SMAD3, DGAT1, LGR4, GLI3, LTB4R, PSEN1, ALDH1A2, LRP5, ARF1, EN1, TLR9, EIF2B1, RICTOR, REL, NELFB, ADCYAP1, FEZF1, VCAN, GADD45GIP1, XBP1, RND2, SEMA3D, HNRNPK, MUC16, FANCD2, HBEGF, KLF9, PPARG, FGF2, TNKS, CYB5R4, CD247, SIX2, LEP, MEDAG, FOXQ1, GJA1, F2R, STEAP3, SOCS1, NRG1, ACTL6A, PRKCI, KMT2D, C5, PRKAA1, PKM, TLR2, PPP1R1B, LAMA4, PNPLA2, MGP, STAT4, LMX1A, EIF2B3, COL4A3, PFKFB2, IL9, RHOA, GLIPR2, IL6, DNAJB6, SURF1, HGF, CYP1A1, SNRK, PTPRJ, MED15, RYR1, STIM1, RANBP2, ARTN, VCAM1, CINP, NDRG1, RELN, ELL2, ICMT, CXCR1, NKX2-1, LCN2, SOD2, IFNB1, RXRA, ATG7, ABCA1, ALOX12, KLK3, CKLF, SOX3, NUPR1, WT1, NCSTN, RUSC2, ITGB5, NR3C2, MYCN, HNF4G, ELOVL3, HNF1B, FDFT1, SLC9A3, PLCD4, CFTR, BSCL2, CSF1, MET, ANKS6, TRAF3, HNRNPC, TMEM126A, ID1, RBM17, AQP11, MAPK14, CCNDBP1, SMYD1, NR4A2, WNT1, ENG, PDE6B, IFNE, EGF, BHLHE40, ASXL1, KREMEN1, HSPG2, CCL20, UQCC3, FERMT3, APOM, TWIST1, BGN, ATRX, COPS5, LAS1L, TP73, YY1, EGR1, CASP1, ALB, SAV1, SP2, IL2, JAK1, IGF1, YAP1, ADIPOR2, RUNX1, ELAVL1, HNRNPA1, PDGFB, DDX3X, GCLM, SMAD7, NANOG, GPER1, HSP90B1, ESRRA, C2CD5, DPH5, CD300LF, SERTAD2, PRNP, ALDH3A2, PTN, SATB2, TSC22D1, AKT1, TAOK2, MAFF, NR2C2, PRSS8, CCN4, ELN, ERCC4, WWOX, P2RY1, TRPV4, PHOSPHO1, NPAS2, KDM8, OSM, MIA, CREM, RCC1, OSMR, PTOV1, IARS1, E2F4, RXRG, TPT1, S1PR4, DUSP1, AEBP1, MTAP, CTSB, PCYT2, COX6A2, MITF, TLR7, ESR2, CTNNAL1, PAX3, CPT1B, ERN1, NR5A2, OSBPL8, NCOA2, CCR5, KAT7, HOXD10, SLC14A2, EHHADH, LCK, ZEB1, CD28, AKIP1, GAL3ST1, ATP2A2, PSMB5, NKX3-1, TLR4, PTF1A, CHCHD5, LILRB3, GNA15, TP53BP2, ROR2, GBP2, RUVBL1, TRIM3, FKBP5, QRFP, ILF3, PRMT1, CIDEC, EP300, MCL1, PDGFRB, INSIG2, ARRB1, PLAG1, CYBA, MNT, LRBA, IGF1R, PRKAG3, TIGAR, LCAT, PLIN5, GRN, IL22, RNF17, HDAC1, PGRMC1, CSDE1, TNFAIP6, NFYC, DSP, RIGI, PPARGC1B, KALRN, RARRES2, FOLR1, SH3KBP1, SFRP4, SQSTM1, LRRC8C, WNT10B, KLF11, TIAM1, PLA2R1, FBXO32, LGALS3BP, PROM1, SIRT4, NFYA, BSG, SULT2B1, CUL3, TRAP1, EXOC3L1, TLE3, NR4A1, SRC, FOXM1, MACROD1, TEAD2, ECI1, DGAT2, LAMC1, CPT1C, ATAD2, TXNRD1, PACSIN2, CREB1, APBB1, SST, ZBTB16, KCNJ12, FST, KCNIP3, CYP3A4, CNTF, IL5, USF1, MYC, RGCC, RALGDS, PRL, NPY, NEU1, PTPRR, TSC2, MYBPC1, DBP, DNAJC3, ATP2B2, ABCG1, ARHGAP18, ZNF140, ABCD1, PKIA, CREBZF, MFAP4, MIF, CIDEB, DGCR8, MCOLN2, MYCL, RPTOR, NEUROG1, PITX2, FMN2, CXCL12, VPS25, MAPK9, MED13, TLCD3A, FOS, KDM3B, HNRNPH1, FLCN, KLHL42, BANP, TMPO, CDC42, POMC, WNT2B, SPRY1, C1QTNF1, SDC1, NUMB, SOX1, TGFB1, EIF4E, KAT2A, SRPK2, ONECUT1, MAFG, NPM1, AP2A1, S100A10, CUL4B, GABARAP, HOXC4, HAVCR1, GH1, PIK3R1, IFNG, NFIX, SAR1B, RAB2A, CSF3, HSPA5, C2, FOXH1, IHH, NSD2, TP53RK, ZMPSTE24, SCAP, ARHGAP25, PDE1C, PLPP3, DOCK8, COL17A1, SLC13A5, CDK19, CREB3L3, NAE1, TIMP1, LOXL2, MAOA, NR0B2, E2F1, ZNF106, COXFA4L2
Column: DataSheet1.XLSX-Suppl_Table_5-Unnamed_2
Caption: Click here for additional data file

Paper: PMC9271854
